Paper: PMC11242982
Gene lists read by software from the paper's tables and supplementary files (Rummagene). Names were converted to human gene symbols, whatever the organism studied; row order is not kept.

Column: nutrients-16-02045.nxml-Table_1-Gene
Genes (12): CAT, DNMT1, DNMT3A, DNMT3B, GAPDH, HDAC1, HDAC2, HDAC3, HDAC4, HMOX1, NQO1, SOD1
